Source: Rummagene, which extracts columns of genes from supplementary tables. Genes are given as human symbols even where the study used another organism, and not in the table's order.

Genes (23): CORIN, EN1, EN2, FOXA1, FOXA2, FOXG1, GBX2, GDF7, HOXA4, IRX3, LHX1, LHX2, LMX1A, LMX1B, NTN1, OTX2, PAX5, PAX6, PAX7, SHH, SIM1, SIX3, WNT1
Column: CPCB-85-0.nxml--Gene_name
Caption: Perform qPCR using a qPCR kit and NPC gene panel available in Table **1**  Primer Sequences for Quality Control of iPSC‐Derived NPCs by qPCRFOXG1LHX2OTX2SIX3GBX2HOXA4IRX3EN1EN2LHX1LMX1ALMX1BPAX5SIM1WNT1CORINNTN1FOXA1FOXA2SHHPAX6PAX7GDF7

Paper: PMC9285934
